Paper: PMC4687343
Gene lists read by software from the paper's tables and supplementary files (Rummagene). Names were converted to human gene symbols, whatever the organism studied; row order is not kept.

Column: 13229_2015_61_MOESM1_ESM.xlsx-SFARI-Gene_Symbol
Genes (703): SCN5A PCDHA7 CACNA2D3 ZMYND11 NXPH1 GRM1 AGBL4 CACNA1F DMPK TRPC6 ACTN4 P2RX4 UBR7 ASS1 LRFN5 ATXN7 TSC2 PRICKLE2 FOXP1 PDE1C CDKN1B MAGEL2 MEF2C GRIK2 PTEN PAFAH1B1 PCDHA13 FABP5 CHD2 CACNA1H LRRC1 KANK1 HOXB1 CMIP RAPGEF4 CNTNAP3 SLITRK5 AFF4 LZTS2 BRAF HCFC1 RBFOX1 SYT3 NIPA2 EP300 RBM8A DCX AFF2 FBXO15 PCDHA9 DISC1 CD38 PCDHAC2 DLX6 CXCR3 TUBGCP5 SLC25A27 MTX2 PATJ PCDHA11 NRXN1 NEXMIF ADK KCNQ3 SNTG2 RASSF5 CDH8 HYDIN GRID2 TOMM20 EGR2 AGAP1 ITGB3 ESR1 SLC6A8 CEP41 SYT17 EPS8 SLC25A24 FRK DAB1 SLIT3 NOS1AP MBD1 GPC6 SAE1 RPP25 NPAS2 EFR3A ADA HMGN1 ALDH1A3 DOCK10 ARX EPC2 SLC16A7 HS3ST5 ERBIN HTR3C FOXP2 SCFD2 GRPR SHANK1 FGD1 PPP1R3F HDAC6 MTR GSTM1 SETDB1 TBC1D5 PCDHA1 SLC38A10 KPTN RBMS3 ADCY5 TRPM1 SNRPN KCND2 TCF20 HERC2 ADNP RAB11FIP5 ZNF385B SLC9A9 NOS2 FER DMD DGKZ DLG4 KATNAL2 SLC25A12 CAMK4 VASH1 KIF5C SEZ6L2 PRICKLE1 CACNA1G GALNT14 SCN7A CDH10 EIF4EBP2 DCTN5 NRG1 NRXN2 EXOC5 SETD2 GUCY1A2 SETBP1 CUL3 LPL GRM5 GATM SLC39A11 NSMCE3 MYO16 ZNF517 ATP2B2 RB1CC1 ALDH5A1 DSCAM BDNF PCDHA2 CELF4 CIMAP1D JARID2 AMT EPHA6 SNX19 POT1 LRPPRC BCL2 CA6 GOLM2 GPD2 GPHN UBE3B SBF1 NTRK1 XIRP1 PCDHA4 NDUFA5 KMT2C BAIAP2 CD44 KIT NAA15 SH3KBP1 FOXG1 GRID2IP PHF8 LIN7B CHRNA7 GABRA4 IQSEC2 STK39 MCPH1 KMT5B GRIK3 FAT1 CREBBP ASXL3 CACNA1D GDA GABRB3 FABP7 RNPS1 KCNJ15 THRA SYNGAP1 NR3C2 SYN1 GRM4 HOXA1 RAB39B GABRB1 RORA NLGN3 DRD2 DPP6 SETDB2 CACNA1I AGMO SLC25A14 OPRM1 SOD1 ACY1 ZNF827 HUWE1 EXT1 PCDH10 PINX1 TRIO TMLHE STX1A RAI1 SLCO1B3 CEP290 PAH ANKS1B CAPRIN1 SHANK2 CACNA1B SND1 GNAS CIB2 WDFY3 LAMB1 SLC30A5 PON1 HDAC4 MAPK8IP2 COP1 SYNE1 EXOC3 PER1 CYFIP1 SUCLG2 THBS1 GRIN2B HNRNPH2 DNM1L PIK3CG EPHB2 CLTCL1 RASD1 CNTN3 PITX1 SEMA5A CTCF MBD5 BIN1 TAF1L GSN ANKRD11 SLC6A3 FOLH1 ST7 DAPP1 STXBP1 SERPINE1 GRID1 FGA FABP3 MTHFR MDGA2 DIAPH3 GPX1 GNA14 PRSS38 DDX53 TERB2 CTNNA3 EN2 KCNT1 YTHDC2 HEPACAM TMEM231 CDH22 PHF2 FBXO33 PTCHD1 CNTNAP4 AP1S2 FGFBP3 AGTR2 PCDHA8 CNR2 MYH4 DDC TCF4 MYO9B PCDHGA11 IL1RAPL2 WNT1 KCTD13 TM4SF20 CHD7 AVPR1A KCNMA1 ATRX ROBO1 MSR1 PCDH9 SLC1A1 SGSH ZNF8 PRKCB ASMT APP EHMT1 FHIT DRD1 DIP2A SRRM4 WNT2 KDM5B DYDC1 MACROD2 CD99L2 PCDH8 WAC DAPK1 NOS1 KCNJ10 ZNF774 ATP10A NCKAP5L ZBTB20 PEX7 HCN1 PTPRT MIB1 ABCA7 BTAF1 INPP1 HLA-A AMPD1 ZNF407 NF1 ICA1 TPO DHCR7 ZNF713 PTPN11 TCF7L2 CNTNAP5 APH1A BCL11A TGM3 LRP2 BRCA2 TH CHST5 KIF13B SATB2 IMMP2L TRIP12 CHRNB3 PRKN PLXNA4 VPS13B TNIP2 CELF6 ITGA4 LAMA1 POGZ CADPS2 NTNG1 PSD3 GIGYF1 CBS NELL1 TNN DIPK2A UTRN NLGN2 REEP3 DEAF1 UBL7 NCKAP1 CX3CR1 GNB1L RIMS3 GLO1 DCUN1D1 OR1C1 SLC24A2 DNER FEZF2 WNK3 TSN GALNT13 SCN2A NRCAM THAP8 MRTFB KMT2A DRD3 PCDH15 CC2D1A UBE3C KMO NCKAP5 PCDHAC1 NTRK3 PARD3B TOP1 PCDHA12 ARHGAP15 EPHB6 NIPBL PDE4A APC IL1RAPL1 PRKD1 BCKDK LRRC7 SLC1A2 RAB19 CNTN6 DOLK ZBTB16 ST8SIA2 MC4R PCDHA6 MYO1A RGS7 IL1R2 SLC16A3 BIRC6 SLC35A3 ERBB4 MAL ADORA2A TPH2 MAOB CACNB2 PCDHA10 HOMER1 C12orf57 DUSP22 KDM5C DST GRM8 ESRRB ITGB7 NSD1 DAGLA AR RHOXF1 GPR139 AUTS2 ESR2 EIF4E SCN1A SYN2 CDH11 TSC1 MSN PSMD10 PECR PLAUR MARK1 FRMPD4 LRP2BP ALOX5AP SMG6 PDE4B DLX1 ASTN2 MYT1L TAF1C TTN CTTNBP2 DPYD PLN HTR3A DNAH10 CSMD1 HSD11B1 DOCK4 DLGAP2 HTR1B DYRK1A PAX5 ARHGAP24 UBR5 NLGN4Y RPS6KA2 CDC42BPB CADM2 JMJD1C PLCB1 TRIM33 GRIN1 SLC4A10 ZSWIM5 RELN MBD3 ARHGAP11B ANK3 FMR1 YWHAE KMT2E UBA6 ARNT2 PIK3R2 PTPRB GAS2 PPFIA1 NRP2 EXOC6 PXDN CNTN5 MCC AHI1 NIPA1 PPP1R1B MBD6 CNR1 TBX1 LMX1B DLX2 GTF2I GSK3B GRIN2A ABAT GRIP1 SYAP1 CLSTN3 TBR1 MED12 EML1 CDH9 CDKL5 OTX1 NRXN3 CYP11B1 GABRA1 BBS4 TBL1X ATG7 VIL1 SLC29A4 UPF3B HLA-DRB1 TLK2 SLC9A6 EMSY GABRQ CECR2 ADSL DDX11 SPAST UBE2H FBXO40 PRUNE2 MAPK3 DPP10 FAN1 ANXA1 POMGNT1 CHRM3 DLGAP1 SHANK3 PTPRC SCN8A NLGN4X RERE CACNA1C HRAS ADAMTS18 ADARB1 FLT1 ADRB2 VIP CNTN4 MAPK1 MBD4 DNAJC19 HTR2A F13A1 NBEA SRD5A2 TSPOAP1 EP400 PLCD1 MAP2 SGSM3 ANK2 HTR7 KLC2 TSPAN7 BICDL1 NLGN1 NEFL ZNF804A IL16 UPF2 TTI2 KCNQ2 USP9Y SDC2 MED13L FAM135B GPR37 PCDHA5 TBC1D7 DEPDC5 BCAS1 C4B TDO2 RPL10 PCDHA3 OXTR CAMTA1 MECP2 OGT ASH1L MAGED1 ATRNL1 OPHN1 UPB1 YEATS2 MAOA MAPK12 DLGAP3 GLRA2 MET SOX5 APBA2 DLG1 DYDC2 CSNK1D ZNF18 LAMC3 STXBP5 KCNJ12 TYR EXOC6B LEP PTGS2 XPC NFIA ERG ROBO2 CNTNAP2 GAP43 KIAA1586 GAN EEF1A2 RIMS1 KHDRBS2 TNRC6B TOP3B CAMSAP2 PTGER3 RPS6KA3 GABRA3 ADORA3 ARID1B CADM1 CHD8 PDZD4 GAD1 MTF1 CTNNB1 WDR93 SNAP25 SLC22A15 SLC6A4 PRODH PCDH19 MYOZ1 TBL1XR1 SYN3 KDM6B XPO1 ETFB SDK1 SETD5 UBE3A KCNJ2

Column: 13229_2015_61_MOESM1_ESM.xlsx-FMRP_targets-Given_Symbol
Genes (932): NISCH PLXNB2 GMEB2 ASB13 GPAT4 MYBBP1A TLE1 TPR SIN3B SLTM KIF7 RGL1 CDK5RAP2 FAT3 UBE2O RABL6 SRGAP2 UNC45A MAPKBP1 TRIP11 POLR3D CDC25A MTOR KPNB1 BFAR STRN4 ACVR1B AQR AGAP1 CHD6 ZSWIM8 TOP2A PCDH7 RIMS4 EIF4G1 FTSJ3 CRNKL1 JAG1 MED24 PKP2 BTN2A1 PEX6 TNFAIP3 SPG11 MAPK13 PTPRF PDIA4 SHPRH SETDB1 KIF3B SEC24C TGFBR3 XPNPEP1 DUS1L RAD54L2 PARP14 HERC1 COG1 EPHA4 SUV39H1 SF3B1 MFN2 TRRAP FBN2 SH2D4A NUCLEOLIN CLPB KLHL21 DGKD PCNT ZKSCAN1 PTPRS LETM1 MAML1 BLTP1 NUP160 TRAP1 URB1 TTL SYK MLLT1 CASP6 CAMK1D REPIN1 ZNF558 DOCK5 CDR2 CEMIP2 MYO1D MAP4K4 L3MBTL4 BPTF ZFYVE26 DCHS1 PCM1 FBXL19 STAT5B FREM2 PRDM10 MAST4 SBF1 ELP1 LSG1 MAP1S HIRA ROR2 NDC80 L3MBTL2 URGCP SCAF1 CELSR3 USP7 PRDM16 DCAF13 TIAM2 PAN2 JAK1 HUNK CHD4 MAP3K5 MYH9 ACO2 MYBL2 HARS1 MEGF8 SART3 LRP2 IGF2R ZSCAN32 ADCY1 FLNA EMILIN2 MGA PKD1 EXOC2 GTF3C5 TAFA5 CHD7 KDM4B ANKS1A TBC1D9B RAD50 SEC16A HPS6 CCT7 GGNBP2 SASH1 ZNF823 SVIL CBX2 CWC22 PRPF4 TSHZ3 KIAA1549L NRP1 CAST NUP133 KDM5C TTC7B ZNF592 TSC2 NTN1 MDN1 DHX38 ZNF839 VLDLR BAHD1 CKAP5 AMIGO2 HIP1 CHSY3 TBX2 RABGAP1 USP20 SRRM2 DDX31 ACLY ARHGEF7 TBC1D1 MAEA PMPCA UNC13B CEP72 FANCC DPYSL3 FAM171A1 DDX24 IPO4 SPEF2 COLGALT2 KHNYN SLC27A4 HECTD4 CYFIP2 PTCD1 DENND5A AHDC1 DPP3 KIF1A GALNT2 ZW10 TMEM132E BOD1L1 CEP170B AARS2 PHF14 SHB NXF1 RADIL MGAT1 DNM2 PALD1 FJX1 ZFX SMC6 KLF4 SCYL3 C14orf132 DDHD1 NMT2 SLIT2 NAT10 INTS7 ARFGEF2 CTTN CASKIN2 ZNF395 PSMD1 NFKB1 HSP90AB1 MORC2 RNF20 NIBAN1 SPTBN2 ZNF324 CMTR1 PPP1R26 ITGA8 PLCG1 ANKRD27 ELMO2 ZC3H4 NUMA1 IRS1 VARS1 MIPEP GPT2 AP3D1 MBD3 LRIG1 CCDC88C TIAM1 BMP2 DHX34 ITPKC AP2A2 FBN1 SCYL1 TP53BP1 LAMB1 TBC1D16 GAK PPP1R10 ADAR PDCD11 DNAJC2 RASAL2 TLN1 FBH1 VCAN XAB2 TOP1 GTSE1 PRMT2IP ZDBF2 GLYR1 TNRC18 NUDCD3 BMS1 YTHDC1 ZNF18 MAST2 PRKCQ KDM5A PCNX3 KDM5B POLA1 PXDN CRAMP1 BSN ARHGEF2 PHRF1 CLSTN1 NBEA DDX47 NMT1 GBF1 PTPRM MTHFD1 NBAS ARHGAP22 GRAMD4 UHRF2 PLOD1 FOXK2 PLA2G15 ENTREP2 DIP2C DAPK1 KIAA1671 TRIM11 GLB1 PASK PRPF18 CAD NUP93 ARAP3 BLM SFMBT2 ANK3 FANCD2 LIG1 DNMT1 CHD8 MAP3K3 NRDC RUFY1 ZNF420 TARS2 ALS2 TNFRSF11A ACTN1 DGKH POLR1E ENTPD6 MAP1B PLEKHM2 RAP1GAP2 KDM1A THRAP3 RPUSD2 TRAF2 NHS CACHD1 ARFGEF3 CUX1 SLC25A25 PLD3 CEP152 LMO7 WSCD1 RBM10 LTBP4 EPPK1 DUS3L SNRNP200 PRPF40A LAMC1 NCBP1 EXOSC10 MYO9B TOMM40L WRNIP1 MYO18A DOT1L CNNM4 TBC1D9 FYN CHPF2 MBTPS1 HSPA9 ILF3 METTL2A TRMT10A AFG3L2 WDHD1 ARHGEF18 DHX33 ADGRV1 LRRC57 UBR5 PEX5 SMARCA1 SRRT EML1 ITPR2 VPS8 LTBP3 ABTB3 SMARCA4 DOCK9 MYO1C ERBB2 SETDB2 ZBTB38 CLSPN EPRS1 GAS6 ETFDH TIMELESS SIK2 UBR1 RYR2 XPO5 AHRR MAP3K4 FHOD3 ITGA2 CDH2 GLG1 EIF3B KIFAP3 NOL10 ZNF629 VPS53 MKI67 GCN1 PES1 ALAS1 EIF3A ZNF667 CELSR2 RASGEF1A ZNF710 HEATR5B PRDM15 SYMPK SRXN1 PGBD5 ANKFY1 FBXO38 NARF SART1 PSMD2 CTNNBL1 PANX1 PHLPP1 NCKAP5L PLCE1 SPTBN1 HSPA5 ABCF2 MTR MYO10 TMEM131L RASEF NOTCH1 LMTK1 HHIP TOP3A CAND2 TENT4A ZNF462 ZNF266 PLCB1 FAM13A RRP12 SLC7A6OS ADD1 IK EP400 LPIN1 ADAMTS3 PLXNA1 USP4 DSTYK SH3PXD2A NRDE2 DOCK7 DNTTIP2 KBTBD11 EIF3D RANBP2 CC2D1A NTN4 LRP5 IPO13 DLG5 SCAP BCAR1 MYO19 CARS1 RPAP1 SLC4A1AP USP42 FGFR3 PYGL SDK2 TANGO6 ZFYVE1 ECPAS GNL2 ROBO1 ATR PLCL2 PPP4R1 JARID2 CCDC93 DCAF1 PANK4 HSP90B1 AFDN KIF4A IRS2 RUNDC1 WWC1 BCR BBS2 ESYT1 PLEKHG4 TACC3 RAPGEF5 POLE SPTLC2 UGGT1 RPF2 MADD AP2B1 CPD BLTP3A RAF1 MFAP1 DLC1 GRIP1 GNA12 RBM5 CHSY1 THADA KCTD2 PIK3R4 MCM10 ADCY3 APP PHF20 LRP4 ECD TOP3B DUSP8 MTHFD1L ZNF622 RRBP1 HOXA5 DENND5B SNX9 GEMIN5 HGS ANXA2 GPRASP2 PSAP SACK1G MYO5B AHI1 WDR37 CSTF1 TSHZ1 KLHL5 CKAP4 DNAH17 ADAM22 CPSF1 ASCC2 MACF1 ITGA5 BIRC6 NAP1L4 SAPCD2 INSM1 TNPO3 UPF1 OGDH HARS2 EHMT1 C19orf44 PREP SSRP1 PTPN3 TJP2 HNRNPM BRPF1 MCM7 KIFC1 MYH10 INTS3 SND1 MCM3 TAF1 TBC1D4 POLR3A TCF25 ATP1A1 SETD2 MCM2 EXT2 HERC5 PTGFRN SMARCA5 CBX4 GNAL ZNF30 GLE1 PARS2 RBM33 CPT2 ALMS1 KIF13B SPTAN1 TRIO DHTKD1 PRR12 KDM3B COBL KIF2C TCAF1 ZNF91 CCT3 TRPC4AP NRP2 EXOC3 TTC3 HSPA4 IQSEC1 HMGXB3 DOCK4 SH3BP4 COPA ZNF45 POLR3E DDX42 DYNC2H1 PTPN13 DOP1B VPS13D UTP6 ZNF521 INTS2 DDX27 SF3B3 COG8 ZNF282 HASPIN AHNAK HDAC4 DGCR8 HTT SHROOM3 GBA2 ALG13 FAT1 NCAPH2 NUF2 PRPF6 PNPLA6 COPG2 EAPP DHX35 CAMSAP1 TLE3 RNF113A MTMR3 LARS1 WDR62 VPS50 COASY TTF2 SNUPN MCM6 EP300 ANKRD18A ITPRIP UBTF RBM15B HS6ST1 HLCS PGM1 TRIM28 NAV1 APLP2 LATS2 FAF1 TYW1 SUPT6H INSR KIAA0319L HDAC1 RAVER1 TPP2 CLASP1 PARD3 DHX9 TADA2B ZMYM2 ATP8A2 KATNIP EHBP1 MTMR4 SH3RF3 ZSCAN5A SEC23B RNF213 SPAG5 LMTK2 PHKA1 ESPL1 SGSM2 CCDC51 SDAD1 VPS39 SSB WDR19 PDXDC1 FLNB POLG PHKA2 AHNAK2 FBXO10 MAPK7 GTF3C3 GRB10 ZNF786 CTR9 GTF3C1 MRM3 EML3 UBL4A LIG3 CELSR1 GALNT10 CTNNA1 DSN1 GON4L FXR2 EXTL3 ACP2 SMG1 CEBPZ BRD1 TRPC3 RAD54L ZNF142 IFIH1 TUBGCP2 EFTUD2 TECPR2 CSNK1G2 DNAJC1 PI4KA C2CD3 GPRIN1 FANCI CEP192 MFHAS1 SIPA1L2 SMYD4 NALF2 TRIM52 DNAAF4 LARS2 MPDZ NUAK1 UPF2 PSMC5 DDX23 USP28 MTERF3 CIC GEMIN4 KEAP1 DST RFTN1 FSCN1 GALNT18 ATP13A2 NBR1 CAMSAP3 LARGE1 ZNF263 JADE2 APBA2 CHST3 STARD13 GPR161 SCRIB HINT3 STIM1 OTUD7A KRI1 USP19 MTA2 HSPH1 ADAMTS1 TFIP11 PBDC1 PFKM MICAL1 KIF20A CYTH3 XYLT2 KMT5A IQGAP1 RPA1 MINAR1 TUT1 CUL7 METTL13 ANKRD11 FAM53B VCPIP1 ERCC3 XRCC3 CABIN1 TIGD7 LRBA PHF2 CCHCR1 HPS4 INTU DHX32 NOP14 ABL1 AP1B1 AXIN1 ZNF133 ZZEF1 CABLES1 LRFN3 ANXA6 NCAPG NCLN HERC2 URB2 LRIG3 VRK1 WDR11 EIF2S2 HK2 EDC4 ZNF628 ZNF407 LDLR ZNF202 GFPT1 FLII HACL2 WBP1L JMJD6 TACC2 SRGAP1 ZNF653 ABHD15 VWA8 VPS18 ATM DHX8 MICALL1 HAUS8 TRAPPC10 PTPRJ PFKFB3 RAB11FIP1 UNKL DAXX HDLBP ZNF680 STXBP5 UTP20 ITPR1 TAOK2 KDM4A KLC1 DDX10 CXXC1 NCAPD2 IWS1 ZNF107 VCP TRIM37 MED12 LEO1 ITGA4 SGSH RPTOR ZNFX1 ARHGEF11 SMARCAL1 PDE8B PRMT7 ZNF440 ARAP1 SAMD11 NEO1 USP54 GTF2IRD1 POLR3B LONP1 SYNE2 RNF216 CASK IGF1R KIF26A EXOC6B POLR1A ABCF1 PYGB FRYL SMC2 ZNF792 DHX37 AARS1 DNAJC5 ITPR3 MELTF DOCK1 MED27 THOC5 PLEKHA7 CDC42BPB FAT4 DDB1 DDX18 POP1 ANKHD1-EIF4EBP3 FKRP JADE1 PRPF3 AMOT NOP58 MIGA2 ANK2 DYNC1H1 PRPF8 ADGRA3 ATG2A

Column: 13229_2015_61_MOESM1_ESM.xlsx-FMRP_targets-Official_Symbol
Genes (934): DSN1 RABL6 PARP14 NOTCH1 ARHGAP22 BLTP1 PDXDC1 SEC24C HMGXB3 NCBP1 TIAM2 MAST2 TRIM11 WSCD1 EPHA4 MCM2 TRRAP ZNF30 LRRC57 CAST ZSCAN32 GTF3C1 INTS7 CHD6 CCT3 AFG3L2 C19orf44 KDM4B SF3B3 DYNC1H1 AHRR BSN XRCC3 PARD3 IRS1 BRD1 IPO13 MDN1 ITGA8 MYO1C IPO4 SPG11 BCR SCAF1 HERC5 DNAJC2 USP4 DHX33 TAOK2 NAT10 KCTD2 TMEM132E SLC25A25 DNAJC5 LARGE1 NUCLEOLIN ELP1 PRPF8 RNF20 SFMBT2 CLASP1 ZFX SNX9 PRMT2IP FKRP PRPF4 NTN1 MTERF3 ADAM22 NUP133 PLCB1 TAF1 PSMD1 LRIG1 CELSR3 LPIN1 DUSP8 TRAPPC10 RNF216 NRDE2 ATR DPYSL3 XPO5 NOP58 SPTBN1 USP20 DPP3 URGCP HECTD4 ETFDH ZNF407 DDX23 POP1 GMEB2 AHDC1 ZNF45 ZKSCAN1 TOP3A PXDN ARHGEF7 BPTF RPTOR SND1 DHX34 SAMD11 POLG ESYT1 KLHL5 MAPK7 ARHGEF2 CUX1 EIF3B CRNKL1 TRPC4AP RNF213 THRAP3 DCAF13 NBR1 LRP2 TPR HK2 SBF1 NISCH IK MAPKBP1 DUS1L KIAA1671 POLR3D SPEF2 NALF2 CHD7 KIF13B APLP2 USP42 DENND5A PARS2 HOXA5 RAP1GAP2 NUAK1 VCP CC2D1A ASCC2 KIF26A CELSR2 LRBA MYO1D NBEA STRN4 ACTN1 SPTBN2 APBA2 TUBGCP2 IFIH1 TRAF2 DGKH BTN2A1 GLB1 EXOSC10 KBTBD11 CTTN HLCS RAD54L2 RBM5 ROBO1 FBXO38 TTC7B KDM3B GRB10 TNFRSF11A LTBP3 WDR62 ILF3 MTMR4 NOP14 TSHZ1 WBP1L DDX18 PLD3 VCAN MAP3K4 AP2B1 HERC1 NUDCD3 ANXA6 PNPLA6 KDM5B VRK1 PSAP LRP5 FHOD3 MBTPS1 MAEA MIPEP SLC7A6OS SCRIB JADE1 MTR SRGAP2 DOCK9 FGFR3 UHRF2 DAPK1 DGCR8 FRYL ATP8A2 THADA PLEKHG4 FAM53B ZNF266 ZNF786 TIGD7 ADCY1 FAT3 VPS39 LTBP4 SDK2 NUMA1 PGBD5 PREP ALS2 SAPCD2 TENT4A FAF1 ARAP1 ITGA2 GALNT2 SPTAN1 CDK5RAP2 GPRIN1 ATG2A JADE2 PRPF40A ZNF667 NHS AHNAK ZBTB38 KHNYN UBR1 ZNF202 EAPP MAP1B GTF3C5 NAP1L4 MCM3 MLLT1 APP VARS1 CEP152 EIF2S2 CABLES1 ABTB3 UNC45A GFPT1 GLYR1 GCN1 RASEF ABHD15 RPF2 HDAC1 SHB IWS1 CEBPZ IST1 BLM LATS2 PHRF1 CRAMP1 JAK1 DHX35 FANCC CPD USP19 CLSTN1 SEC16A TIMELESS GGNBP2 DOCK7 RPAP1 FANCI AGAP1 CDC42BPB FLNA TRIP11 SETDB1 LARS1 MYH10 TECPR2 UNKL URB1 PTPRM PPP1R10 CBX2 ARHGEF18 FSCN1 NOL10 SGSH CYFIP2 PTPRS MYO9B FBXO10 UBTF COBL PTPN3 GLG1 CHD8 COLGALT2 PI4KA SIK2 NTN4 TRIM28 EDC4 RAF1 ZNF622 PCNX3 SLC27A4 AARS1 TBC1D9 LMO7 SIN3B ABL1 NMT1 CAND2 ABCF2 EML1 RBM15B PBDC1 MYO10 GTF2IRD1 BRPF1 AFDN MFHAS1 ZDBF2 ZC3H4 MAP1S CXXC1 MCM10 TRMT10A VPS50 CAD FBXL19 MGA VWA8 CHSY1 INTS2 CHSY3 TBC1D4 ZNF462 ADAMTS1 ADCY3 GLE1 LDLR FOXK2 C2CD3 ANK3 HDAC4 PPP1R26 DLG5 PRDM16 ZSCAN5A EHBP1 SVIL TOP1 NARF USP7 PLEKHM2 PAN2 SSRP1 TLE3 DOCK5 VPS53 INTS3 KATNIP SLTM TRPC3 FAT1 HSPA5 PGM1 NEO1 HSP90B1 CCDC88C POLR1E ARFGEF3 PRPF18 NUF2 INSR VLDLR AP3D1 CLSPN RUNDC1 HINT3 WWC1 CWC22 CDH2 GRIP1 EIF3D ZNF628 SPAG5 SPTLC2 MED24 CCDC93 STARD13 ANK2 SMARCA5 ANXA2 SRXN1 PLCL2 RBM33 AQR DUS3L NUP93 XAB2 KIF7 GPT2 SH2D4A SCYL1 ZFYVE1 LARS2 TTC3 REPIN1 SRRT AHI1 ENTREP2 TACC2 ADGRV1 KPNB1 ZNF521 DOCK1 ATP13A2 CKAP5 PEX6 VPS13D MFAP1 EP300 RNF113A INTU SMC6 HS6ST1 RUFY1 POLR1A SETD2 BMP2 RAB11FIP1 FTSJ3 CBX4 CASKIN2 RFTN1 FLNB TRIM52 ADD1 SCYL3 KRI1 ADAMTS3 KLHL21 PFKM KIF4A ACP2 TBX2 LETM1 RAD54L PTGFRN CAMK1D SYMPK RPA1 MED12 SGSM2 ATP1A1 FLII HDLBP LMTK2 CHST3 TOMM40L MPDZ MEGF8 DSTYK PCNT SNRNP200 CEP170B MAPK13 SCAP CHPF2 SYNE2 TPP2 HARS2 DGKD PRPF3 ZNF107 GEMIN5 UBR5 CEP72 TJP2 BBS2 DOT1L ACVR1B JARID2 METTL13 ZNF324 USP28 MTHFD1L ADGRA3 TTF2 MINAR1 TAFA5 PHF14 OGDH LIG3 DNM2 TRAP1 CPSF1 EPRS1 PLXNA1 SUV39H1 PSMD2 HNRNPM DNTTIP2 GALNT18 NCKAP5L PDCD11 STAT5B AMIGO2 CCT7 CELSR1 DDB1 TADA2B IQSEC1 IGF1R ZNF142 PLCE1 KIAA1549L ERBB2 RRP12 KDM5C LAMC1 TIAM1 TARS2 MYH9 CHD4 FAM171A1 DOCK4 PFKFB3 EXTL3 LSG1 ANKS1A ZNF91 CASP6 CTR9 SART1 PDE8B DLC1 LONP1 JAG1 CEMIP2 PLEKHA7 TP53BP1 CEP192 GPAT4 EIF3A ZNF263 ANKRD11 MAP3K3 ALAS1 OTUD7A TCF25 TLE1 ADAR KIF2C GNA12 LMTK1 CCHCR1 COASY GNL2 NRP1 IGF2R ZMYM2 DHX8 CUL7 DENND5B PPP4R1 CYTH3 ABCF1 PRDM10 PRPF6 MYBL2 DHX32 ARHGEF11 HIRA MAML1 TENM3 MRM3 HERC2 EP400 TBC1D9B WDHD1 MCM7 HIP1 TOP3B MELTF LIG1 TMEM131L XYLT2 ECPAS PCDH7 FBH1 ASB13 CABIN1 POLE PLXNB2 SMARCA1 HSPA4 HEATR5B PANX1 XPNPEP1 PES1 ITPR3 SRRM2 SLIT2 ARAP3 NBAS ITPR1 FANCD2 NAV1 RBM10 CIC DIP2C L3MBTL2 CCDC51 COPA EHMT1 TNFAIP3 ZFYVE26 EXOC6B METTL2A SH3BP4 EMILIN2 GAK HTT BAHD1 L3MBTL4 AHNAK2 MYO5B HACL2 HAUS8 PHKA1 IRS2 CNNM4 PSMC5 AARS2 PEX5 AMOT UBE2O ACLY GAS6 RYR2 BMS1 MCM6 DCAF1 SEC23B GRAMD4 SF3B1 JMJD6 DDX47 PRMT7 DNAH17 PTPRJ CDR2 PKD1 RIMS4 DYNC2H1 NCAPH2 RAD50 ITPKC HSPH1 CACHD1 SHROOM3 COG8 DDX42 HUNK EXOC3 DDX10 FXR2 CDC25A PHKA2 DDHD1 RRBP1 DOP1B USP54 HPS4 SDAD1 MTOR NRP2 SYK KLF4 BIRC6 TLN1 POLR3E MGAT1 ZNF592 ITGA4 MYBBP1A PRDM15 TRIM37 TSHZ3 ZNF395 BLTP3A KIF20A CSNK1G2 UTP20 FAM13A TRIO GPRASP2 EPPK1 KMT5A MTMR3 PRR12 KLC1 PYGB GON4L MKI67 CTNNA1 THOC5 VCPIP1 HASPIN MYO18A ZZEF1 DHX37 GTSE1 SMARCA4 MTA2 PMPCA DHTKD1 KDM4A NIBAN1 WDR11 ZNF18 YTHDC1 GTF3C3 ROR2 UGGT1 TUT1 LAMB1 CPT2 SMARCAL1 HHIP KIFC1 PYGL KEAP1 EXT2 POLA1 RPUSD2 PALD1 FYN GALNT10 UNC13B ENTPD6 MTHFD1 GBA2 MAP4K4 DNAAF4 KIF1A DHX9 ANKRD27 INSM1 FAT4 GNAL WDR37 RAPGEF5 STXBP5 CMTR1 KDM1A LRP4 PKP2 HSP90AB1 SH3PXD2A DCHS1 DNMT1 CAMSAP3 KIAA0319L PDIA4 MBD3 TNPO3 SMYD4 ALG13 MICALL1 RADIL MAST4 DAXX BFAR PHF2 BCAR1 ZNFX1 GPR161 UPF1 ZNF680 MORC2 EXOC2 CKAP4 TNRC18 EIF4G1 TBC1D1 ITPR2 AP1B1 PCM1 ALMS1 SIPA1L2 UBL4A ESPL1 DST MED27 CTNNBL1 VPS18 PANK4 TCAF1 TGFBR3 ECD FBN1 EFTUD2 POLR3A ARFGEF2 SSB ZNF558 ERCC3 FREM2 AP2A2 ZNF133 RASGEF1A COG1 URB2 COPG2 PLCG1 FBN2 ZW10 WRNIP1 RABGAP1 LRFN3 RGL1 NXF1 UTP6 KIF3B ZNF823 ITGA5 PRKCQ ZSWIM8 PLA2G15 SMC2 MACF1 HGS NCAPG ATM CASK HSPA9 CARS1 PASK SUPT6H WDR19 MADD FJX1 LEO1 ANKRD18A SHPRH NCAPD2 KDM5A PIK3R4 SACK1G PTCD1 ITPRIP UPF2 AXIN1 POLR3B IQGAP1 TTL ACO2 EML3 SART3 C14orf132 SASH1 ZNF792 ZNF282 TACC3 NCLN ZNF653 ZNF420 PTPRF SLC4A1AP NRDC VPS8 SNUPN PLOD1 RAVER1 TBC1D16 TSC2 SRGAP1 TANGO6 KIFAP3 NUP160 NMT2 ANKHD1-EIF4EBP3 NDC80 MFN2 LRIG3 ELMO2 SMG1 PHLPP1 HARS1 RANBP2 BOD1L1 CSTF1 ZNF629 PTPN13 DNAJC1 TFIP11 TYW1 ZNF440 ZNF710 DDX31 MICAL1 GBF1 SH3RF3 CAMSAP1 MYO19 RASAL2 SETDB2 CLPB ANKFY1 ZNF839 GEMIN4 MIGA2 PHF20 DDX24 TOP2A HPS6 DHX38 DDX27 STIM1 NFKB1 MAP3K5
